Paper: PMC6760558
Gene lists read by software from the paper's tables and supplementary files (Rummagene). Names were converted to human gene symbols, whatever the organism studied; row order is not kept.

Column: 41391_2018_Article_103.nxml--TCGA
Caption: was determined for all PCa samples within the TCGA, GRID, and GRID-prospective datasets (Table **1**)  ETS status of PCa tumors in TCGA and GRID datasetsN = 135SPOPFOXA1IDH1OthersN = 198ERGETV1ETV4FLI1
Genes (7): FLI1 ETV1 ETV4 SPOP FOXA1 IDH1 ERG

Column: 41391_2018_103_MOESM9_ESM.xlsx-Table_S4-TCGA_Symbol
Caption: Table S4
Genes (386): SPINK1 SELENOP CDC42EP5 RAB27A ARG2 ELOVL2 HPGD CITED1 SMS SLC41A1 PCDHB10 GLB1L3 PPP1R1B ADAM2 WNK2 PDE8B TPO B3GNT5 AMPD3 TWIST1 VWA2 EPPK1 MT1H CTSG FMNL2 RORB ABAT EHHADH CBS SOX9 LDAH ACAD8 NPPC MAGEH1 MAPK4 MME TENM1 BRINP3 ECE1 MBOAT1 LSAMP NPNT HRCT1 APOD TDRD1 SEMA4G INPP4B TNFAIP8 CRISP3 FAM135A GABRB3 TMPRSS2 RALGAPA2 KLK11 WNT5A NFE2L3 AZGP1 CD24 MAP2 ARFGEF3 TMEM123 CCL3 RLN2 SLC10A5 CAMKK2 RAB3B CHRNA2 FECH MT1G DLGAP1 NOSTRIN VSIG2 MON1B SLC45A3 SH3RF1 ANG GNMT MESP1 ALOX15B GADD45B KCNN2 PHYHD1 SLC5A1 LAMC2 CADPS SLC1A1 CEMIP2 GPR137B PPFIBP2 LRG1 NKAIN1 DACT2 MT1E TMBIM1 CACNA1D LDHB CNTNAP3 BBS4 KCNN4 OTX1 LRRC75B GDF11 PEX10 IGF1 LUZP2 PHYHIPL CLDN1 DNAH8 SLC2A12 AFF3 CITED2 NBL1 NEFH RCAN3 DNASE2B ANPEP SPOCK1 CHN2 C4A PRKD1 ANTXR2 MT1A PNKD MAGED4B ZNF615 GRIN3A GGT1 ZNF614 LBR SYCE1L SEMA3E TOX3 HCAR1 REXO2 SYNJ2BP RYR2 HDAC1 H2AJ COL9A2 KCNH8 F5 NRGN C1orf115 NUDT11 RBM7 POTEE LGALS3 RLN1 ATP8A2 GREM1 GDF15 CEP15 TBX1 TTC7B ACADL PTPRM KLK12 RAB39B EEF1A2 COL28A1 NCALD SHROOM1 SLC22A3 PWWP3B ITPR3 TGFB3 TMEM45B HSPB1 ADAMTS1 CNTNAP2 WDR93 MCCC2 SGCD BTNL2 PDE3B HES1 KCNC2 F3 TMEM178A PTK7 C2orf72 ENC1 MPPED2 CXCL14 SRARP SEPTIN9 APOL4 TMSB15B SLC26A2 GPX7 KLHL23 ALDH1A3 AMD1 HMG20B TFF3 NBPF15 ABHD2 ITM2C NAT1 FAM3B CHRM3 P3H2 CEACAM1 PTPRK AGR3 PCDHB16 MFSD6 CYP2J2 ACER3 HLA-DMB ANKRD34B APOC1 PLA2G7 SLC39A10 TRIM2 VGLL3 KHDRBS3 TLE1 MYO6 ZNF385A SLC38A11 CDK19 KCTD14 SMOC2 TMEM26 UBE2E3 DBI NETO2 TFAP2A TMT1A CNTLN CDON FAT1 MYBPC1 MUC12 MT1M TMC5 CYP2U1 GP2 HNF1B HSD17B6 NCAPD3 ACSL5 LRRN1 DHRS7 TSC22D3 SPON2 FRK BHLHE41 SORL1 KIF16B OCLN GNPTAB SNAP91 POTEM PRAC1 GREB1 ENDOD1 PDE9A DSC2 SPART LAMC1 CSGALNACT1 ADGRF1 RBP7 RDH11 UGDH LRRC7 TCIM ST6GALNAC1 STXBP6 NUDT3 GLO1 HEXA PLA2G2A PHLDB2 ZNF385B PDSS2 MT2A PHOSPHO2 ARHGDIB ELAPOR1 RGS17 NIPAL3 NDRG1 GHR TOX GDPD1 GASK1B CMTM4 CPEB3 NTN4 IL31RA GUCY1B1 SLC4A4 IL5RA PCDHB11 PLA1A JAM3 ZNF432 PAK1IP1 PTGR1 SLC44A5 ERG SPIN4 TESC CDC42SE2 BCAS1 EML6 ADGRL2 CD276 POTEF MT1X CDKN1A SDK1 ITGB8 PTN KIAA1549 PABPC1L2A PLK2 RHPN2 LPAR3 POPDC3 ZNF845 C1QTNF9 MACROH2A2 TTN STEAP4 OR51E1 FAM171B DOCK8 SHISA9 TUBB2A ITPR1 KCNG3 POTEG TMEM220 ATP11A P2RY1 RFPL2 PRIM2 ZNF439 CDH7 CHDH TMEM63A FNIP2 GJC3 SCIN CPNE2 H4C16 GUCY1A1 GGTLC2 EFNB2 NANS PSCA NEK5 NPY EPHA6 FXYD3 CACNG4 PCDHB9 CFD COL12A1 BICC1 MIPEP STK39 DLX1 H1-2 BCAM SAMD5 GCNT1 C1QTNF9B BAMBI RHOU MAP3K5 IGFBP2 KLK4 S100P SLC10A7 SH3YL1 BICD1 ALDH2 PXDN HSD17B11 CPLX3 GCG

Column: 41391_2018_103_MOESM9_ESM.xlsx-Table_S4-Gene_Symbol
Caption: Table S4
Genes (389): BAMBI KLHL23 GREB1 PLA1A PPP1R1B CCL3 HNF1B HCAR1 TOX FAM135A RLN1 TDRD1 AZGP1 MAPK4 ZNF615 REXO2 RDH11 SLC41A1 MYBPC1 ABAT PRIM2 ALDH1A3 SHROOM1 WDR93 MCCC2 ARFGEF3 KCNN4 NPPC ANG MYO6 ANKRD34B CDKN1A RHPN2 KCNC2 SLC4A4 EPPK1 IGF1 MT1H VWA2 UGDH C1QTNF9B SLC38A11 PHYHD1 GABRB3 CD276 DHRS7 DACT2 GDPD1 POTEG GPR137B NUDT3 SAMD5 NUDT11 MPPED2 DNASE2B TUBB2A CYP2J2 COL12A1 MT1X CAMKK2 BHLHE41 HES1 GGT1 PDE3B HSD17B6 PHOSPHO2 SLC10A7 LDAH ITGB8 GHR KCNG3 MAGED4B POPDC3 PLK2 ZNF385B TMEM45B GP2 CPLX3 STK39 MON1B POTEE IGFBP2 BTNL2 TGFB3 IL31RA AGR3 ZNF439 TENM1 SLC26A2 LUZP2 MBOAT1 PNKD CACNG4 ENC1 SMOC2 B3GNT5 TESC PDE8B SLC1A1 PDE9A ALDH2 AMD1 LSAMP RBP7 CEACAM1 RGS17 PLA2G7 LRG1 FMNL2 KCNN2 FAM171B SPOCK1 MFSD6 H2AJ LGALS3 TTC7B P3H2 BCAS1 OCLN WNT5A KIAA1549 SHISA9 ADAMTS1 TMBIM1 HRCT1 ATP11A SPIN4 CEMIP2 SLC45A3 IL5RA SLC22A3 CDK19 HLA-DMB PTGR1 POTEF CDON PAK1IP1 NUPR2 ARG2 ACSL5 ADGRF1 SLC44A5 SEMA4G BBS4 APOD ALOX15B CHRNA2 RBM7 MAP2 ELOVL2 TFF3 UBE2E3 CFD PTK7 BICD1 MT1G CNTNAP2 PSCA FXYD3 ANTXR2 SGCD PRAC1 ACADL BCAM FRK NCAPD3 MIPEP MT1M PEX10 CTSG FNIP2 TCIM PLA2G2A GLB1L3 TMEM26 H1-2 C4A SPON2 C1QTNF9 MESP1 PDSS2 SLC10A5 ADGRL2 GRIN3A GDF15 RFPL2 SRARP SLC5A1 STEAP4 SOX9 NOSTRIN KIF16B KLK12 CLDN1 NCALD SLC39A10 BICC1 RAB39B ENDOD1 MUC12 SLC2A12 HDAC1 ERG PCDHB10 CDC42SE2 GJC3 WNK2 MME SYCE1L PCDHB11 SEMA3E HEXA JAM3 GREM1 CD24 RYR2 NIPAL3 PPFIBP2 DOCK8 GCG PABPC1L2A NFE2L3 LBR AFF3 PCDHB16 CACNA1D ATP8A2 RHOU TMC5 MAP3K5 NRGN DNAH8 TTN PRKD1 GLO1 NEFH RALGAPA2 ELAPOR1 CSGALNACT1 VGLL3 TNFAIP8 MT1A SH3RF1 LRRN1 ECE1 NBL1 SMS TPO KCTD14 KLK4 POTEM NKAIN1 PHYHIPL CNTLN PTPRM LAMC2 PCDHB9 RAB27A CRISP3 GADD45B CXCL14 SCIN DLGAP1 TOX3 GDF11 GUCY1B1 TMSB15B CITED2 MT2A SDK1 ADAM2 TMT1A RORB NAT1 GUCY1A1 NPY4R APOL4 NTN4 ZNF845 FAM3B SPINK1 APOC1 GMNC P2RY1 LAMC1 F3 SEPTIN9 DLX1 HSD17B11 ITM2C DBI TLE1 GASK1B CITED1 SELENOP NPNT C2orf72 TMEM220 ACAD8 RCAN3 TMEM123 ST6GALNAC1 COL9A2 PTN CEP15 GCNT1 SNAP91 H4C16 DSC2 ITPR1 GNMT CPNE2 TMEM178A PWWP3B KHDRBS3 S100P TFAP2A RAB3B HPGD MAGEH1 CHDH SYNJ2BP ZNF385A COL28A1 CYP2U1 EML6 INPP4B NDRG1 KCNH8 BRINP3 TMPRSS2 CDC42EP5 PXDN ARHGDIB TRIM2 C1orf115 GGTLC2 MT1E EHHADH CNTNAP3 SORL1 KLK11 SPART PHLDB2 EPHA6 GNPTAB ITPR3 LRRC75B HMG20B LPAR3 FECH PTPRK VSIG2 CBS CHRM3 OTX1 ABHD2 GPX7 OR51E1 ZNF432 CHN2 TBX1 NBPF15 TWIST1 NETO2 CADPS NANS NEK5 ANPEP LRRC7 MACROH2A2 CPEB3 HSPB1 CDH7 CMTM4 TMEM63A NPY AMPD3 LDHB ACER3 EFNB2 EEF1A2 TSC22D3 SH3YL1 STXBP6 FAT1 ZNF614 F5 RLN2

Column: 41391_2018_103_MOESM7_ESM.xlsx-Table_S2-TCGA_Symbol
Caption: Table S2
Genes (1317): CPLX3 GNPTAB CACNA1D ZIC5 GATA5 TMEM220 CXCL11 CEACAM20 MT1G ADGRL2 KLHL35 BICD1 CDC42SE2 CSGALNACT1 BAIAP2 GJA3 HPGD SLC22A3 CAPN13 SPTSSB PTPN20 TPO ASB5 PTN TOX2 RASGRP4 TMC1 HOXC10 ALOX15 IGFBP2 P2RX6 WNT2 PCDHB8 POTEE BCAM WASHC2A CDR2L BNC1 HNF4G SPTBN4 ITM2C B4GALNT4 GPRIN2 PROC ABHD2 MEX3A KHDRBS3 PCYT2 IGF2BP2 NRAP RBP7 TNFAIP8 SSTR1 DCXR ARHGAP36 MYCL PPP1R1B TAC1 KLF13 VGF SYCE3 TEKT1 SHH SLC22A15 C1QTNF9B RNF212 LAMA1 HUNK PAX1 CEP15 NPY2R STXBP6 AZGP1 GGTLC2 GALNTL6 DLGAP2 LRG1 TP63 SEMA3E KLK11 FAM135A SLC4A4 CP HHLA2 CDK6 CHRNA2 PCDHA13 VSIG2 INA NTN4 LRRN1 HEPN1 UNC5A ARSH HIVEP3 KCTD14 GRIN2D ADAMTSL5 GABBR2 ZNF18 SLC45A3 TRPC7 TTN HOXB3 CACNA1G SH3RF3 ATOH1 ST8SIA2 OTP RET SLC39A10 PACSIN1 CLSTN2 RALGAPA2 PRB3 KLK12 MAL OLIG1 KIAA1549 RLN1 CCDC83 SPON2 RIT2 MLIP GRM8 PCDHGB3 PI3 FAM3B SHOX2 B3GNT5 DDIT4L MYH7B SPAG6 NLRP2 BEST3 CDH7 CYP4F22 FOXJ1 ABCC8 H1-2 PLIN5 ECEL1 CEACAM1 SLC16A11 AMTN PCSK9 OCLN SYT13 PRKD1 H2AJ B3GALT1 RASGEF1A FZD10 BTNL9 MYO6 MAPK11 CPB1 PRXL2B CBLC SLC60A1 SHISA9 RSPH4A PPP1R14C STON2 UGT1A3 PCSK6 DLX1 RPRML MCCC2 CSMD2 TCN1 GJC3 CHRNA4 KIF12 TRPV4 GDF11 DRC2 NEK5 FBXW10 ECE1 TMEM217 ZNF835 CD300LG SCGB1D2 KLB HCN2 LRRTM4 NLRP9 APOD SALL3 DPT CENPM SLC38A11 GJB6 PEBP4 PCDHB9 SHISA2 GSTM3 MISP ELOVL2 FOXL2NB TPSAB1 TOX TTR EFHD2 ZNF662 IL17RE DNAH8 PRAME SCN4A FAM110C DNER MARCHF11 TINCR DGKA FZD8 LRP1 MX2 PLPP2 IGFLR1 CYP4F2 WNT11 GHR ALDH4A1 PLA2G7 KLK14 POLR3G DENND5B DLK2 C2orf72 HOXC9 HEY2 TMC5 OR2T5 DPYS SDR9C7 GJB2 TMPRSS11F ASCL4 DOK6 DNAI1 FXYD3 MYH13 ITM2A SRARP EDA MAPK4 CNKSR2 POU4F1 GALM TARP FGF12 STK39 SV2C MGST1 REEP6 PMFBP1 POTEM CDO1 SPATA6L C1orf115 EFS CACNG1 MCTP1 F3 SARDH PDZK1IP1 PLIN1 TFEB GRIP1 HBEGF PTPRZ1 RAMP1 AKR7A3 MDFI CSF3 NAT1 CPEB3 EDARADD ADGRG2 PCDHA2 B3GNT3 CCNJL FBXO27 TDO2 SLC26A5 ITPR3 ROPN1 TMEM145 PLA2G4C GCG DIO1 ST6GAL2 FXYD1 PLAC1 SCN8A PARG DLG2 CLCF1 PDE8B ATP11A ALDH2 CCDC144A FAM184B IL31RA KRT72 CPNE2 OR51D1 PAK1IP1 WNT5A OR4N4 MESP2 PPFIBP2 CYP2J2 CADPS APLNR ITIH6 MPZ RLN2 TMEM100 IKZF1 NUAK2 SOHLH2 EPHA8 AFF3 NEFH LDHD ARFGEF3 HBA2 SPOCK1 GNG13 GGT1 OR10H1 GCSAML TMEM132D AMMECR1 NKX2-1 MYH3 VWA2 SOBP PGCKA1 SACK1B TMT1B POTEH NCALD SEMG2 LAT2 ABCC3 DNAJC5B ZNF845 HDC H4C14 MSLN KAZALD1 RAB27A HCAR1 GRAMD2A PCDHA6 TCIM ACADL C1orf87 CCDC169 ACER1 FBXL16 EDNRB LAMC2 NAV1 IL17D CA8 RIMS2 ENPEP WDR38 RIPPLY2 NT5C PABPC1L2B SLPI PDLIM5 METTL27 PPFIA2 MT2A SACK1E STRADB CNTN4 PCDH8 NTM NBPF1 ZC3H12B FAM3D ADM2 SLC18A3 XK SLC35F1 RND1 TSPAN10 ADAM2 KIF7 NKX2-2 SLC16A9 INPP4B NCR3LG1 RBM7 VWDE KLKB1 NRN1 HSPA2 KCNQ3 DHRS2 CCL3 CTSG LDLRAD1 UBE2E3 KLK4 PC KCNH8 ENC1 MUC12 LRAT PLAT ITLN1 A2ML1 ACOXL CFTR EEF1A2 SCN2A HABP2 ANKRD29 KCNK3 KCNE3 PLK2 MAP7D2 PTCHD4 PGA3 TMEM26 SCIN DRC12 SLC35E2B GDF10 PDSS2 COCH SLC10A7 LUZP2 CYP2U1 KIF1A FAHD2B DPYSL4 KSR2 GPX5 GDF15 LILRB5 APOL4 ADD2 FMNL2 NLRP8 GREM1 CNTNAP3 SPIN4 ARHGEF28 FFAR2 PRIM2 BCAT1 CACNG4 TTC36 VLDLR TTC7B IGSF5 CDKN2C MYO15B ANG CETP WT1 HES6 F2RL1 GDF7 C2CD4A MEP1A HBA1 FOLR2 SCAMP5 CIMIP2C NXPE1 VAX2 CCDC152 GRHL3 LAMA3 FBXL2 KLHL23 P3H2 IL6 SOX2 GPR155 INHBE CYP4F8 STXBP5L COL12A1 CHRM3 MARVELD3 OLIG3 DSC3 HSD11B2 TMBIM1 GALNT14 NPR3 FRMPD1 PNCK SAMD5 CXXC4 TNFSF9 ABCC11 NDRG1 SLC6A17 SLC1A2 GREM2 OR10H5 SLN MPPED2 CHGB PHYHD1 MCF2L2 ALOX15B JAM3 DHRS7 PTGER4 MT1F PABPC1L2A FGFRL1 MTUS2 ADH1C EPPK1 VGLL3 HMG20B LRRC39 HRH3 CD36 RIMKLA CA3 WNK2 SLC2A3 NAA38 PLA2G2A CRISP2 ARG2 NRGN TRIM46 POTEG TSC22D3 FGFR4 MT1H RASSF10 KIAA1210 ACRV1 NUDT11 GAS2L2 MT1B ADH1B CD177 COL10A1 SLC34A2 ARSL AK5 PTGR1 NUDT3 MAGED4 ZMYND10 ITGB8 NKAIN1 RHOU RTN2 SDK1 ELOVL6 SERPINA11 CNTNAP2 PDE9A MSX2 NTNG2 ZNF432 F5 GASK1B TMEM178A RCAN3 MPPED1 MCOLN2 CKM TNNI2 CFAP210 SLC26A2 CES3 SEPTIN9 PCDHA10 LRRC7 SPA17 PLAC9 POTEF PNKD CCDC85B NPAS1 MUC13 SH3GL2 PWWP3B CHRM1 PHYHIPL CNMD MAP3K19 ANKRD1 CHRNA1 SAXO5 ADPRM PHLDB2 BANK1 LOX GSTM1 CFAP251 COL9A2 HMGN5 CEMIP2 FRK ATP12A PTK6 B3GNT6 GAMT IZUMO4 BPIFB1 HECW1 COL2A1 CDK5R2 NLRP11 AMD1 MAGEH1 SYT1 ESM1 KHDC1L GALNT17 IFI27 ZNF439 BCAS1 ADAMTSL1 COL28A1 CCL4L2 HNF1A BTNL2 SLCO1B3 ZP1 RAB3B COXFA4L3 APOC1 ACER3 POTEB ELFN2 GRPR MEX3B CBS ROPN1B GGTLC1 CLDN1 ARK2C IL36R GSTM2 PFKFB4 GOLT1A FAM222A TENM1 GPR137B BRINP3 ADTRP CRACR2A GABRP PPM1J VSIG10L PNMA6A NLRP12 BLOC1S1 SAA1 XIRP1 GABRD TBX2 SLC27A6 RYR2 TMPRSS2 POPDC3 H3C10 HEPACAM CYP1A2 CABCOCO1 TMPRSS3 S100P SLC10A5 GLO1 HDAC1 S100A2 DLL3 SLC44A5 PHOSPHO2 EHHADH CYB5R2 ACTN2 ELAPOR1 UBASH3B SPART CAMKK2 ABCC6 SLC22A16 CILP2 SLCO1B3-SLCO1B7 CCL3L1 SGCD CATSPERZ ULBP2 PXDN MYO1G ZNF385A LSAMP CFAP54 GDA CPNE7 ABLIM3 SNX24 STAP1 BRSK2 MCOLN3 BMP5 MYO1H ARHGAP28 NXPH4 PIGR MYBPC1 CMTM4 PDE3B PAX5 PTGS2 RTN1 TRIM49D2 SERPINA3 MT1X AVPR1B SLC51A FNIP2 PI16 BBS4 C9orf40 TNFRSF11A DNAH9 HSPB1 LRRC31 TFAP2A SYCE1L GSTT2 MMEL1 TUBB2A PLK5 NCAPD3 TMEFF2 MORN5 STEAP4 PCDHGA1 KCNJ12 CD8B AMPD3 CCDC136 TRPM4 FOXB2 LGALS3 KCNMB2 GCHFR BEND3 ASPNAT ENDOD1 SIGLEC1 SLC29A4 ANPEP FOXD3 AGMAT CXCL14 HMGCLL1 LURAP1L AMER3 MOV10L1 ID2 MME SNTN CHN2 GLDC FBLL1 ALDH1L1 CD163L1 THRSP MAB21L4 GLRX ANK1 AKR1E2 NWD2 TOX3 SLC5A1 HEXA APLN TTC39C LDHB ROPN1L MAB21L3 ADCY1 MKRN3 GDPD5 DNAH1 MYH15 UGT1A8 FOXN1 SH3YL1 GLDN ALDH1A3 LPAR3 ARX SLC26A3 NKX6-1 GDPD1 CD24 MAPK15 GPC2 KCNH6 SLC41A2 RHOBTB1 TWIST1 RELN GGT7 VSTM5 FANK1 SAA2 SLC41A1 CFAP45 RFX6 GPR63 SLC6A11 SELENBP1 ADAM21 PLA1A MYOT ACAD8 ADGRF1 TRIM2 GRIN3A AGR3 KRT75 NSG1 GNMT CST2 RFPL2 COMP TMEM45B DNAAF1 SYP H4C16 MMP12 ARHGDIB PCDHA12 RDH12 SPINK8 TBX4 XDH LAMB4 GINS2 DDC GPIHBP1 ANKRD34B TFF3 SYT6 TMEM233 ABHD1 HS6ST2 NINL MBOAT1 CDON BLVRB C12orf60 BARX1 ARNT2 CD207 SH3RF1 PCDHB10 RFPL1 PRAC1 TEX29 DYNLRB2 BAMBI FOXL2 SLC9A3 NOSTRIN PPEF1 SEC14L5 C12orf56 CDKN1A SLC12A3 NCMAP FLRT3 SP8 CYP27A1 MAP10 SAXO2 MUC6 ANTXR2 KIF25 ONECUT2 DEGS2 SOX17 ZNF614 CMBL XYLT1 PHLDA2 OR51E1 OVGP1 MAN2A1 HRCT1 ZBTB8B DSC2 ULBP1 NEFL ATP8A2 HNF1B PDE11A MEIS3 DACT2 TG NUDT8 ADGRV1 OR13A1 ALB KRTAP13-2 IL5RA ST8SIA6 NBL1 TLE1 GLB1L3 EML5 SPINK1 GRP FAM171B COL22A1 P2RY1 DBI EML6 PCDHB5 REG4 EPHA5 TAFA5 MON1B GPRC5D ARMC3 FOXD1 HSD17B13 IRS4 KPNA7 SOX9 CITED2 GRM7 MAGED4B CFD LAMC1 PSCA PEX10 JAKMIP1 HS3ST6 CCNB3 NANS SLC13A3 CACNA1B CD276 HSPB3 LYPD1 GPX7 ELF5 PLA2G10 LBR FOXN4 NPPC TCIRG1 SP5 NRIP3 UMOD SULT4A1 LNX1 MFSD6L TMEM63A MADCAM1 OR52I2 ISM2 OR52I1 SLC10A4 COMTD1 GPR39 COL5A3 OTX1 LMAN1L NPNT TMEM59L RHPN2 MAB21L1 TPH1 LRRC75B SPEF1 SLC7A13 DIRAS2 ZNF578 ASIC2 TMEM52 SYNJ2BP TSPAN19 ERG INSM1 KCNC2 SLC30A2 SEPTIN3 NIPAL3 PTK7 MGAT5B ZIC3 PLCL1 FABP5 PDE6A KCNG3 HOXB7 REXO2 CCDC138 GBA3 ACOT11 CAMK2A ADAMTS1 PPFIA3 DNASE2B CDC42EP5 PRR29 DACH2 SDCBP2 NXPE4 DOCK8 KCNS1 TMT1A PLD5 H2BC9 PAK6 CHRNA5 TTPA SORL1 TMPRSS4 CELF5 CHGA GALNT5 LILRA6 LRRC4C P4HA3 NXPE2 PCDHB11 DLX6 SNCA DLGAP1 RGS17 SLC12A1 LGR6 CHDH SMS NCAM2 BBOX1 CNTLN CALCA RPGRIP1 TMEM123 CCKAR ITPR1 PTPRK CPAMD8 MAP2 MIPEP APOE BICC1 SCUBE2 VASN SORCS1 ADHFE1 NALF1 SERTAD4 COL25A1 H2AC11 LINGO1 CARMIL2 PTPRM IHH RIMBP2 FAM216B EFNB2 ST18 HOXC13 TBX10 SLC23A1 PLPPR1 PRSS16 OAT CALB2 WDR93 HHIPL2 PACRG H2AC18 CAPSL ACTC1 ASCL2 SYTL5 MMP17 TDRD1 ZNF215 SLC2A12 IGF2 MFSD6 CCDC81 GREB1 MT1A TAFA1 KCTD16 HAO1 HES1 TMSB15B IGF1 SNAP91 ELAVL2 FGL1 UMODL1 AQP11 SERPINB11 C1QTNF9 MACF1 VWA3B KCNJ6 SIX6 GUCY1B1 ABAT ABTB3 ADARB2 MYO3B SLC15A1 GSTA3 MICAL2 ZNF385B KCNQ2 LDAH NETO2 CHP2 LY6H ZNF615 BPIFB2 HDAC9 OTOA PLIN2 LRRC36 TGFB3 ABCA4 TNNT1 DHRS9 NRCAM TGM4 FMO5 GSDMD PLEKHG7 MACROD2 KCNS3 SLC18A1 TTLL2 PRICKLE4 SMPD3 EN2 WSCD1 MMP26 ZNF541 SNTG2 MMP28 FMN1 SLC22A10 HAPLN1 ANXA8L1 KCNN2 ATP8B4 HSD17B6 MUC2 CDH15 HRC SMOC2 HTR1D GUCY1A1 ADGRF5 DNASE1L2 SUGCT MS4A2 FECH CRISP3 ZNF486 IMPG1 PAH SELENOP BMP7 TBX1 BHLHE41 TESC FAM81A ADAMTS4 C4A OGDHL JSRP1 SLC6A3 TIMD4 RDH11 RAB39B MMP10 SLC38A4 PID1 SAMD13 PCDHA1 CEBPA TMEM63C KLRG2 NBPF15 VIT PCDHGB1 ADAM7 MACROH2A2 ABCA12 CHRD SLIT1 CDH10 SEMA4G SLC3A1 CTNNA2 ST6GALNAC1 ZNF750 GPR37 LRRC46 ACSL5 HSD17B11 MT1M CGA AURKB EPHB4 CCDC74B MT1E CD38 HLA-DMB EDAR NPY ATF7IP2 PPAN-P2RY11 AMPD1 NR5A2 PROX1 BCL2L10 DCLK1 EBF2 PHOSPHO1 ANKRD37 TMEM154 KCNN4 MESP1 CDH4 POLD4 GABRB3 HPSE2 MEOX2 GSTO2 ENTREP2 SLC37A2 FAT1 CCDC141 CCK KIF16B EPO SHROOM1 ECT2L PLPP4 EPHA6 C1QL1 ANXA10 LINGO4 FSTL4 BAALC CDK19 HPS1 RBM24 ANKRD6 GCNT1 NR1H4 ATP2A3 SCG2 UGT1A9 ALOXE3 H3C14 AMELY MAP3K5 GALNT18 CIMIP5 GPT GP2 KLK15 TDRD6 UGDH CITED1 NFE2L3 H1-3 MYT1 TRPM2 AGT SMCO3 NR2E1 MARCHF10 GATA4 VSTM2A B3GALT5 ZSCAN1 UTS2B RORB GADD45B C22orf42 SLC2A14 GUCY2D SLC1A1 PCP2 LANCL3 PCDHB16

Column: 41391_2018_103_MOESM7_ESM.xlsx-Table_S2-Gene_Symbol
Caption: Table S2
Genes (1321): BRINP1 PCYT2 GABRD LRRC31 ECT2L NINL UMODL1 PDE9A PRIM2 GPX5 NT5C ITPR1 ITPR3 SPTBN4 PROX1 RFPL2 OTP CCDC138 SLC12A1 SACK1B CDK19 TRIM46 FZD8 PAK6 SLC26A3 PTK6 EDAR ACER3 HRH3 SYP CABCOCO1 KCNK3 PACRG GPR63 CFTR STXBP6 TSPAN19 TMSB15B DGKA KCNN2 KLK4 DHRS7 DACT2 FNIP2 ADAMTS1 AQP11 PCP2 CHGA GCHFR SLC45A3 ADTRP RIT2 HEY2 TMEM100 TG B3GALT5 MGST1 GLRX HBA1 DLX1 GALNT14 AVPR1B RHOU GGT1 CHP2 GALNTL6 BCAT1 MT2A PTPN20 ANKRD34B SERPINB11 IMPG1 ATP8A2 CA8 ANG NPR3 KCNH8 SPTSSB KIF25 NPY KCTD16 SLPI IL6 TBX10 ALOX15 COL25A1 SPINK1 TNNT1 LILRA6 MAP3K19 ADGRV1 RNF212 SLC2A14 F2RL1 HSD17B6 P4HA3 PABPC1L2B LRRC7 SMOC2 CDH4 DLG2 ITGB8 LRRC75B SLC10A4 SALL3 TCN1 CENPM HAPLN1 KCNS1 TUBB2A IKZF1 RYR2 MUC13 VWDE SAXO5 WDR93 LAMB4 C1orf87 SLC27A6 ATP12A UGT1A8 TNFSF9 SLCO1B3 MT1B SV2C STRADB FAM184B PLAC9 ARNT2 PLA2G7 MARCHF10 TMEM59L NDRG1 PRXL2B ECE1 MESP1 HCN2 PPP1R1B BAALC DNAI1 IGF1 ELOVL2 NCAPD3 PPM1J WNK2 DOK6 PLK2 TLE1 GALM COL9A2 MESP2 CDR2L DNASE1L2 CRISP2 NPY2R FAM3D ADH1B GPX7 PPAN-P2RY11 ADAM21 OTX1 P2RX6 PRICKLE4 DLK2 F3 ZIC5 ROPN1 MACF1 ZMYND10 SMCO3 CDKN2C EPHB4 AK5 SLC13A3 EFHD2 KCNJ6 MYH7B MAPK11 EPPK1 PLIN2 BAIAP2 PAK1IP1 GSTM1 LUZP2 ADGRL2 NBPF15 LAMA3 KCNH6 GLB1L3 NFE2L3 RBM7 OR2T5 SLC39A10 MYO1H CCK ADGRF1 BTNL2 TARP KHDRBS3 GRPR GPIHBP1 GSTO2 GJB2 GREM1 MADCAM1 TNNI2 H1-2 HES6 CLDN1 NPPC DLX6 PSCA TINCR RAB27A ACSL5 CD207 ZC3H12B HNF1B SYCE1L PCDHA6 ULBP2 SYT13 HS6ST2 MAPK15 CARMIL2 SCG2 POLD4 GASK1B CTNNA2 MIPEP ELOVL6 FRK LAMC2 MACROD2 CPEB3 PFKFB4 ADAM2 NXPH4 JAKMIP1 MT1F RND1 BANK1 NXPE2 PLA2G10 SCN8A MAP7D2 GINS2 TOX3 PTPRZ1 ALDH4A1 PTN SUGCT LAMA1 NKX2-2 MAGED4B WNT5A DNER PCDHB9 CCNB3 CST2 IL31RA ISM2 TEKT1 CXXC4 MX2 ACTN2 GREM2 POTEH PCDHB8 HOXC10 BICC1 FGFR4 OR52I1 CCKAR CHDH MYCL SHROOM1 SPON2 POPDC3 HSPB1 CDC42SE2 HOXC9 WNT2 FOXB2 DACH2 PMFBP1 EPO TMPRSS3 TRPM4 GMNC NANS FOLR2 CDH15 NLRP11 IGF2BP2 INA SLC15A1 SLC7A13 LAT2 CKM DIO1 TBX4 ZNF215 GDA COMP FGF12 PAH FOXL2 SNTG2 EPHA8 SPAG6 TMEM63A HDAC9 PCDHA12 ACTC1 RBP7 CPB1 BAMBI MUC12 DSC3 NLRP8 RLN2 CELF5 SLC35E2B NETO2 CHN2 DEGS2 SPA17 DHRS9 KLK11 NUDT3 PARG TOX CDO1 PHYHIPL PLIN1 POTEF GDPD5 ANKRD29 H2AC11 FBXL16 TMEM123 NR1H4 MYH3 COMTD1 PTK7 HSPB3 EDARADD OR4N4 GLDN HHLA2 CNMD C9orf40 UGT1A3 DCLK1 FMO5 GSTT2 LMAN1L NAA38 ATOH1 SAXO2 SLC4A4 PGCKA1 CNTN4 SOX17 PLPP4 PCDHA1 PHOSPHO2 ACRV1 TTLL2 EML6 DNAH8 ARHGEF28 ADM2 MT1A CYP2U1 KSR2 MAB21L4 PDSS2 HEXA TDO2 HEPN1 KLHL35 KCNQ3 SLC3A1 HAO1 SIX6 CAPSL DHRS2 ENTREP2 TSPAN10 CEP15 VSIG10L FANK1 GBA3 IL17RE PEBP4 AMTN MEOX2 VWA2 SPATA6L PCDHB11 COL28A1 ARX RHOBTB1 SLC38A4 ANKRD6 MEX3A TMEFF2 ID2 XDH COL10A1 ADARB2 PNCK MPPED1 TMEM220 GAMT TFF3 CHRM3 SEMA3E ANKRD1 DNAJC5B WT1 PACSIN1 TWIST1 SLIT1 CSF3 NUDT8 NOSTRIN RASGRP4 SYT6 PHOSPHO1 TTR MCOLN3 NWD2 GNG13 BNC1 AKR1E2 DRC12 PDE3B COXFA4L3 SLC9A3 DIRAS2 CACNA1D GPT SAMD5 NEFH ABCC3 SLC60A1 ZNF385B ADCY1 FBXW10 HABP2 HRCT1 CACNA1B GCG VWA3B EDA GDF11 FABP5 EFCAB12 SH3RF3 LYPD1 LINGO4 MBOAT1 SLC1A1 SERPINA11 DPYS FAM81A CYP2J2 UGT1A9 OR13A1 MMP12 HLA-DMB STEAP4 TMC5 ELAVL2 TDRD1 ST8SIA2 SLC22A3 OAT CA3 CDON TNFAIP8 MSX2 GATA4 AOC1 HUNK APOD ACAD8 TEX29 S100A2 ALOX15B SMS GABRP CERS1 THRSP HES1 LAMC1 CNTLN ITM2A GRP KLHL23 PPP1R14C RGS17 AURKB CEACAM20 SLC16A11 HDAC1 MYH13 PIGR TCIM ALDH2 HPSE2 B3GALT1 RAMP1 POTEE FAM110C CAPN13 SP5 DNAAF1 PCDHB16 SLC26A2 FLRT3 SLC26A5 SHISA9 BRSK2 PCSK6 ABCA12 HCAR1 CADPS GABRB3 GRIN2D ZNF385A HMGN5 IGFBP2 XK INHBE PCDHA2 SPOCK1 COL2A1 CHRM1 MMP10 TMEM45B NKX2-1 C12orf56 MYO15B RBM24 AFF3 PTGS2 SP8 FOXD3 SSTR1 ROPN1B PLEKHG7 ACOT11 CHRNA2 ACOXL ABCC11 KLF13 CILP2 TCIRG1 DDC MMP26 SCN2A TSC22D3 PCDHA13 CCL4L1 TTC7B CEMIP2 HECW1 CDK5R2 FOXL2NB TMEM132D ACADL RTN2 OR10H5 MAL CETP CSGALNACT1 FMN1 STK39 ROPN1L PROC SELENOP LOX KRT75 TTC39C CTSG TMEM52 MARVELD3 RASGEF1A CCL3L1 ALOXE3 SDR9C7 SLC22A10 GSTM3 NBL1 PCDHB10 TMPRSS2 EPHA5 ECEL1 ESM1 KCNN4 PDE8B HSD17B13 PTCHD4 SLC6A17 FXYD1 LNX1 ANPEP PRAC1 DPYSL4 ZNF835 NLRP2 ARHGDIB GDF10 NRN1 ANKRD66 APOL4 MORN5 PLPPR1 DYNLRB2 RELN SYT1 PLA2G2A LRP1 SH3RF1 KCNS3 ASCL4 SLC6A11 EPHA6 SLC5A1 ITLN1 CD24 RPRML IGFLR1 NSG1 FXYD3 LRRC4C CBS APOC1 MT1H BPIFB2 PLAT TESC NKAIN1 SNTN MT1M TMT1B SAMD13 ENPEP CCDC141 TRPC7 C1orf115 MMEL1 UBASH3B H2BC9 MAN2A1 CSMD2 TPO AGT BBS4 SACK1E ERG TAFA1 CXCL14 CCNJL KPNA7 ONECUT2 BMP5 PRR29 ELF5 MCTP1 POU4F1 RSPH4A LRRN1 SLC2A3 VSIG2 MDFI H3C10 CHGB CIMIP5 IFI27 ST6GAL2 CCDC136 HSD17B11 BARX1 OLIG1 APOE ZNF750 ASB5 CITED2 HPS1 IL36R ZBTB8B B4GALNT4 BLVRB PI16 PLPP2 S100P NPAS1 SLC41A2 ST18 CD177 STXBP5L ABCC8 GALNT18 SNCA GALNT5 IZUMO4 ADAMTS4 HOXB7 NLRP12 LRRC36 SEMG2 KCNC2 PLA1A JAM3 CIMIP2C XIRP1 B3GNT6 SCGB1D2 ABHD1 GUCY1A1 TPH1 PHYHD1 TMEM178A CCDC169 RET PPEF1 A2ML1 TBX2 KCNJ12 WNT11 BCL2L10 ZNF18 ABCC6 FAM171B AMPD3 ERLN PTGR1 GUCY1B1 HBEGF LRRC39 SLC38A11 GRAMD2A HNF4G GOLT1A KAZALD1 OR10H1 GATA5 JSRP1 PCDHGA1 ITIH6 SYCE3 PPFIA2 IGF2 ANXA10 HSPA2 ARG2 KCNE3 KIAA1210 FBXL2 AZGP1 HIVEP3 PCDHB5 ST6GALNAC1 KHDC1L SOX9 RIMS2 GABBR2 NBPF1 CLSTN2 RIMKLA NAV1 TDRD6 ZNF486 FECH DCXR EEF1A2 UGDH OVGP1 TAFA5 VGF VIT REXO2 TMEM145 TP63 ARSL TGFB3 TTPA ATP2A3 SMPD3 MOV10L1 PID1 NPY4R ASPNAT NPNT CCDC81 GPR37 PWWP3B OLIG3 CD36 LBR SNAP91 SLC10A7 UBE2E3 ITM2C ZSCAN1 PRAME ELFN2 VLDLR MYOT NR5A2 HBA2 SLC29A4 LRAT FOXJ1 GJA3 ABHD2 RFX6 F5 FBLL1 CALB2 PCDH8 GRM7 GPR137B P2RY1 H4C16 ALB MYO1G SOHLH2 KIF16B MME MAP10 GRHL3 TMPRSS11F OTOA ZNF439 PTPRM TMT1A DNAH1 NRIP3 CPNE2 GAS2L2 ZNF578 NCALD CRACR2A BCAS1 NRCAM MKRN3 ASIC2 APLNR FMNL2 AMPD1 ADHFE1 RPGRIP1 PAX5 MGAT5B PTGER4 TMPRSS4 LURAP1L GPRIN2 ADAMTSL1 ZNF432 CFAP45 FAM135A KCTD14 SRARP COL12A1 OGDHL GSTA3 HEPACAM ADGRF5 SPIN4 CITED1 INPP4B MAP3K5 MAGEH1 ATP11A TFEB TMEM154 CPLX3 PABPC1L2A PXDN ARHGAP36 SEPTIN9 EML5 MLIP SLC12A3 SLC2A12 SLC51A BLOC1S1 TMC1 LRRTM4 FGFRL1 FOXN1 GPC2 H2AC18 HTR1D TMBIM1 MT1X SNX24 H4C14 CEACAM1 PPFIA3 CNTNAP3 PRB3 CHRD MACROH2A2 MYH15 RTN1 KLK12 NCAM2 ARSH CYP4F8 CNTNAP2 H3C14 MPZ ADAMTSL5 SPINK8 MFSD6 C22orf42 ZIC3 GLO1 TTN KCNQ2 PHLDB2 BTNL9 PAX1 ADH1C MSLN SAA1 GNPTAB PNKD AGMAT IGSF5 KRTAP13-2 METTL27 SOX2 WSCD1 REG4 LRRC46 KLKB1 NRAP GGT7 BPIFB1 KLRG2 LINGO1 LILRB5 MMP17 C11orf96 SGCD NTNG2 PHLDA2 C12orf60 ELAPOR1 BEST3 CP INSM1 MISP FAM3B RAB3B PI3 RALGAPA2 GGTLC2 GRM8 ARMC3 FAT1 DNAH9 MUC2 GCSAML TMEM233 POTEG SLC37A2 SIGLEC1 MYT1 CCDC144A MAP2 TRIM2 TMEM63C ZNF845 ASCL2 POLR3G IL5RA MAB21L3 OR52I2 SDK1 GDPD1 CNKSR2 PLK5 AMD1 ATP8B4 STAP1 GRIN3A SLC6A3 OR51E1 NLRP9 TGM4 MCF2L2 SLC30A2 KIAA1549 MARCHF11 GRIP1 MS4A2 AMMECR1 FAM222A AMELY LPAR3 CD163L1 SLN SORL1 VAX2 HRC BCAM PLD5 ADPRM RAB39B ATF7IP2 NUPR2 SLC41A1 ZNF541 MTUS2 ADGRG2 GJB6 KIF7 ADD2 ALDH1L1 KLB MEP1A ZNF615 CYP1A2 VSTM2A FZD10 FBXO27 SLC23A1 MCCC2 MCOLN2 EBF2 GJC3 NUDT11 MUC6 TAC1 ZP1 SLC34A2 EDNRB H2AJ TNFRSF11A CEBPA ANTXR2 CGA BBOX1 SEPTIN3 FOXN4 RIMBP2 NTN4 ABAT ZNF662 KCNG3 ENDOD1 UMOD PTPRK VSTM5 DDIT4L MMP28 CATSPERZ FAHD2B HMG20B GLDC LDHB GDF15 TTC36 GGTLC1 H1-3 ACER1 CD8B CALCA CHRNA1 DLGAP1 PRSS16 NEFL MFSD6L SERPINA3 SH3YL1 TMEM217 CFAP210 HMGCLL1 AMER3 CMBL APLN CD300LG VGLL3 ABLIM3 FSTL4 CACNA1G CHRNA4 C2orf72 PLAC1 LY6H NXPE1 RFPL1 GDF7 CMTM4 CLCF1 LRG1 TMEM26 GALNT17 CCL3 RDH11 ALDH1A3 MPPED2 TFAP2A CDH10 PCDHA10 CXCL11 HNF1A LGALS3 IL17D DENND5B CPNE7 GP2 GHR SULT4A1 ENC1 CD38 COCH PLCL1 CACNG4 TRPV4 MEIS3 SARDH KLK14 BICD1 REEP6 NAT1 DBI CCDC152 SELENBP1 CCDC74B MYO6 LSAMP GUCY2D COL5A3 ADAM7 MYO3B ULBP1 HHIPL2 OR51D1 C1QTNF9 MT1G RIPPLY2 MAGED4 COL22A1 PRKD1 PDE6A HSD11B2 CYP27A1 PC KRT72 NEK5 TOX2 CD276 TENM1 CDKN1A AGR3 DLL3 KIF12 LDAH PDE11A PCDHGB1 FFAR2 KLK15 SCIN SYTL5 DRC2 IHH NRGN AKR7A3 ARHGAP28 EFNB2 CHRNA5 SCN4A SPART GREB1 DPT CYP4F2 C2CD4A GSDMD HOXB3 PDZK1IP1 CDC42EP5 ARK2C CYB5R2 ST8SIA6 SHISA2 P3H2 STON2 GPRC5D PCDHGB3 CRISP3 NIPAL3 ABCA4 ANKRD37 NALF1 NUAK2 PNMA6A SHH RORB SH3GL2 NTM IRS4 SHOX2 BRINP3 TBX1 BHLHE41 SAA2 KCNMB2 SEMA4G BEND3 SORCS1 SDCBP2 GNMT SLC35F1 DLGAP2 TPSAB1 CFAP251 UTS2B LGR6 FRMPD1 GPR39 SLC25A48 HOXC13 RASSF10 TRPM2 EFS NXPE4 RLN1 CDK6 ARFGEF3 PLIN5 CAMK2A CPAMD8 DOCK8 MEX3B MON1B NR2E1 RCAN3 FGL1 RHPN2 CES3 CAMKK2 MT1E B3GNT3 CBLC GADD45B PGA3 SERTAD4 PEX10 EHHADH SLC1A2 TIMD4 POTEM BMP7 SOBP C1QL1 EN2 GPR155 CACNG1 ABTB3 GSTM2 CCDC83 NCMAP ANK1 WDR38 GCNT1 NKX6-1 C1QTNF9B XYLT1 CDH7 HDC SLC18A3 SLC18A1 MICAL2 MYBPC1 MAB21L1 PPFIBP2 LDLRAD1 C4A SLC16A9 FOXD1 HPGD MAPK4 SCUBE2 CCDC85B PCSK9 RDH12 SLC22A16 SLC10A5 FAM216B SCAMP5 NCR3LG1 SYNJ2BP ZNF614 SLC44A5 SPEF1 VASN HS3ST6 LDHD CFD UNC5A DSC2 PDLIM5 SLC22A15 PLA2G4C DNASE2B SEC14L5 B3GNT5 LANCL3 KIF1A CYP4F22
